Paper: PMC10681777
Gene lists read by software from the paper's tables and supplementary files (Rummagene). Names were converted to human gene symbols, whatever the organism studied; row order is not kept.

Column: wjon-14-488-s005.docx-0-Variables
Caption: ASXL2 at t(8;21). A summary of all secondary genetic mutations can be found here (**Supplementary Material 5**)  Secondary genetic mutations among 193 cases with CBF-AML from Mitelman Database  Click here for additional data file
Genes (40): ADAM12, ARF3, ASXL1, ASXL2, BCORL1, BRCC3, CALR, CAND1, CAV2, CBL, CCND1, CCND2, CMIP, DHX15, DOCK6, ELN, EZH2, FLT3, GATA2, JAK1, KIF14, KIT, KRAS, LIMK1, MIOX, MYOCD, NID2, NRAS, PHF6, PRSS16, PTEN, PTPRT, RAD21, RUNX1T1, SF3B1, TET2, TMEM125, TYK2, WT1, ZRSR2
